Gene lists read by software from the paper's tables and supplementary files (Rummagene). Names were converted to human gene symbols, whatever the organism studied; row order is not kept.

Genes (13): ABCA3, ACTA1, AIFM1, DCAF5, GBE1, MAGEL2, NALCN, NARS1, NFASC, PC, POLG, SCO2, TRMT10C
Column: jcm-09-02220.nxml--Gene_Inheritance

Paper: PMC7408678
